Paper: PMC8882974
Source: Rummagene, which extracts columns of genes from supplementary tables. Genes are given as human symbols even where the study used another organism, and not in the table's order.

Column: Table_1.xlsx-supplementary_table_1-Supplementary_Table_1_differenetially_expressed_genes_between_NPC_and_normal_tissues
Caption: be upregulated in NPC tissues compared with the NE tissues ( Figure 1A , **Supplementary Table 1**)  Click here for additional data file
Genes (286): ABCC2, ACSBG1, ACSL6, ADAMTS18, AGBL3, ANKMY1, ANKRD37, ANLN, ANO1, ARHGEF33, ARL11, ARLN, ARMC2, ASF1B, ASPA, ASPM, ASPN, ATP6V0A4, AURKA, AURKB, AXL, B9D1, BBOF1, BIRC5, BRCA1, BTBD17, BUB1B, C22orf31, C6, CA12, CA6, CBX2, CCDC88B, CCNB1, CCNB2, CCNE1, CCR8, CD200R1L, CDC25A, CDC45, CDCA2, CDCA5, CDCA8, CDK1, CDKL1, CEBPA, CELA1, CENPF, CENPI, CENPW, CEP152, CEP55, CES1, CFAP206, CFAP20DC, CFAP251, CFAP65, CHEK1, CHN2, CHRM1, CHRNA9, CHURC1, CIT, CLEC4G, COL10A1, COL16A1, COL22A1, CPA4, CROT, CSAG3, CXorf58, CXorf65, DAPL1, DCT, DENND2D, DEPDC1, DIAPH3, DIRAS3, DLX6, DNAAF4, DNAH6, DNAI4, DNAI7, DNM1L, DRC11, DSCC1, DTHD1, DTL, ECEL1, EME1, EML6, EN1, ENPP4, EPHB3, EPHX4, ERCC6L, ESCO2, ESPL1, ETV3L, FAM184A, FAM81B, FANCI, FCGBP, FCRL6, FHAD1, FMO1, FOXL2, FOXM1, FOXO6, FRMPD2, FSTL4, FXYD3, FZD7, GABRD, GAD1, GAL, GBA3, GCM1, GCNT4, GIMAP7, GLTPD2, GLYCTK, GREB1, GRIN3B, GRM5, GRM7, GSTP1, GTSE1, GZMM, H1-6, H2AC12, H2BC9, H3C14, H3C7, H3C8, H4C14, H4C4, H4C8, HASPIN, HBG1, HDGF, HJURP, HNF4A, HOXB13, HOXC6, HOXD4, HROB, IGFBP6, ING2, INPP4B, IQGAP3, JHY, KCNK5, KIF11, KIF18A, KIF18B, KIF20A, KIF23, KIF2C, KIF4A, KLC3, KNL1, KRT19, LAMA1, LCE1B, LGALS7, LINGO2, LRFN4, LRPAP1, LRRC23, LRRN1, MCM10, MCM2, MCM4, MCM7, MKI67, MLF1, MORN2, MORN3, MPV17L, MSGN1, MYBPC1, NAP1L2, NCAPG, NEIL3, NEK11, NPHP1, NTHL1, NUSAP1, OAS1, OIP5, ORC1, OSBPL1A, OTUB2, PADI2, PBK, PCSK9, PHLDA3, PIERCE1, PIMREG, PITPNC1, PKMYT1, PLPPR3, POLQ, PPIL6, PRKCQ, PRODH, PRR7, PTTG1, PXMP2, RAC3, RAD54L, RANBP3L, RCCD1, RECQL4, RGL4, RGS22, RGS4, RIMS4, RLN2, RPH3AL, RRM2, S100A14, SAA4, SAMD15, SCGB1D2, SCNN1G, SCUBE3, SEMA3F, SERPINA4, SERPINB7, SIGLEC14, SKA1, SKA3, SLC22A4, SLC26A9, SLC6A19, SLC7A10, SLC8A3, SLCO1A2, SMPX, SNX19, SORCS3, SOWAHA, SPA17, SPATA24, SPC24, SULT1B1, TAS2R4, TAS2R5, TBCD, TCP10L, TDRD9, TEDC2, TFR2, THEM4, THOC3, TK1, TLR1, TMEM97, TNFRSF10D, TNNT2, TOP2A, TPX2, TRIM40, TRIM55, TTC16, TTC32, TTK, TYMS, UBE2C, UHRF1, USH1G, VENTX, VIL1, VSIG10, VSX2, VWA5B2, WDR49, WFDC1, WNT3A, ZIC5, ZMYM3, ZNF556, ZNF774, ZWINT
